Gene lists read by software from the paper's tables and supplementary files (Rummagene). Names were converted to human gene symbols, whatever the organism studied; row order is not kept.

Genes (1152): CNOT1, ATE1, AKAP9, ACBD7, HSPA5, OGDHL, S100A10, TP53I3, DNAJB6, H2AC6, PSMD8, TNC, PIN1, RAD23B, CFH, C4BPA, COG5, RCVRN, PRKDC, AP1B1, LTA4H, JMJD7, RPRD1A, ATP13A1, TGM2, HADHA, DPP7, SNX6, S100A6, EPB42, FAAH, ACSL1, CNDP2, PSMD7, STAU2, USP7, GRB2, MRAS, VKORC1L1, AGAP3, PFKM, NIT2, BCAM, TTLL12, DDX46, IGFALS, ATP2A2, MPZ, SBF1, RPS9, PRKAB1, RABGAP1, ACOT1, NFS1, GLIPR2, AFG3L2, BAX, ARAP1, CPNE3, NAP1L4, PCCA, PRDX6, ANP32E, CES1, DIABLO, CRYZL1, PLTP, THEM6, RBM12, RHOC, CLIP1, SLC12A5, HBB, SEC24A, TMED10, CD151, ARIH1, ABCF3, INPP5A, MAPK1, TGOLN2, NAPRT, XPO1, FGG, GPD1L, CAMK2G, AP3M1, EPS15L1, AIF1, SF1, TUBGCP2, BROX, AASS, RPS6KA3, STXBP3, FMOD, MRPS24, NDUFS1, CYP27A1, COX7A2, DYNC1I2, PIP4K2C, SNX1, ASPN, SH3GLB1, GLB1, HSPB6, VASP, CCAR2, EEF2, RAB1B, BRK1, ENO1, COL6A3, PSMD14, LARS1, RBM14, PSMG1, COPS8, ALDH16A1, PANK4, NBEA, TGFBI, RPL15, AGK, EIF2S1, FDPS, CLNS1A, SYP, CKB, RHOT1, LAP3, FBP1, ACYP1, ARL1, PMP2, SACM1L, COG8, SEC61A1, TMOD3, GFM1, RPN2, QKI, CAMK2B, LMF2, GFAP, NAXD, SNRPB2, ATP2B1, CPE, PDXP, GBP2, RAB7A, MTSS2, PTPN23, WDR7, PICALM, LRIT1, SUSD2, EIF4E2, RAE1, GLUL, GOLGA7, U2AF2, LAMC3, F9, SLC2A1, SDSL, LIN7C, S100A4, ARFGAP2, SCRN1, AK1, PNPO, HSPA2, CHKB, EMILIN1, LRRFIP1, CAPNS1, RPL4, SUCLA2, COTL1, LAMA5, AQP4, CTSG, HSDL2, SKIC8, RNF40, PDCL3, AIFM1, CRYAB, SCARB2, RPL17, CIAPIN1, CYB5B, CELF3, MAPRE1, RPL18, GULP1, VPS35, COL28A1, PRODH, HEBP2, NIPSNAP2, MRE11, CDC42BPB, NUP93, UBE4A, LMAN2L, HSPA12A, PYGM, TNS1, CETN2, SF3B3, LMNB2, EIF2S3, EIF4A3, UBA1, ITIH5, MRPS23, ACOT2, PRMT5, SIAE, RRAS, EIF4B, RPL23A, TUFM, TANC1, TTC19, MYH14, DDX39B, SYT2, GGT7, VMA22, SSR4, NCBP1, EPM2AIP1, ISCU, PTPN11, HADHB, ATP6V0C, RGN, ADD3, DDT, VIM, GCLC, DHRS7B, SAMHD1, RGS6, VWA1, PAFAH1B1, CLCN4, ANXA5, PUF60, P4HA1, TRAPPC3, PSMB7, RSU1, ABHD12, SNRNP200, CYBRD1, AFG2B, EWSR1, PDE4DIP, EPN2, OCIAD1, SND1, B2M, LIN7A, SLC8A1, PPP4R3A, PHPT1, COXFA4, AP3D1, C1S, RASA1, ME2, RBM25, NUP62, SNU13, TXN, ITIH1, HOOK1, ANXA7, ATIC, DEK, RAB5B, RAB34, LLGL1, GIMAP4, THBS4, TOM1, NFU1, APOO, SNX4, ITGA1, DKC1, NUP37, SMAP1, DDRGK1, RPS17, CLTC, IQCN, AGT, CHMP1B, EIF3K, USP47, LAMTOR2, DHODH, COPB2, CHORDC1, TNPO2, COL6A2, RPS2, HADH, PBXIP1, EIF4E, PHYHIPL, RPS15, AMY1A, GNA13, CLINT1, RRAS2, SEC61B, ELMO2, CALR, CAPZA2, IDI1, DHX9, CCZ1, LRTM1, PDLIM7, NPTN, ISG15, GLO1, DDB1, SNRPA, DIP2B, ANXA3, LAMTOR1, H3-3B, RPLP2, NIBAN1, RPL23, ACOT9, PLA2G4A, PPM1B, ENTPD2, FBXO2, ATP5PB, STK38L, TRIP10, GDAP1, PDE12, CC2D1A, COG7, SLC25A25, MOG, FIBP, PPP1R2, RTRAF, RPS12, HSP90AA1, TRAPPC6B, MOGS, SEC11A, F10, NGFR, PDIA6, GHITM, ARHGDIA, TCIRG1, H4C1, ANKFY1, ACP2, LGALS1, PACS1, APLP2, MAP2, PSMB10, TUBG2, HINT1, PIK3R4, OSBPL8, VPS45, PFAS, SLC4A1, HLA-A, COL14A1, SCAMP5, ACTN4, RIDA, CAPZA1, PHB2, POR, SLC25A22, NHERF1, PTPRZ1, CAPN5, CLDN11, FGB, HIBCH, VPS26A, LDHB, CTNNA3, NISCH, ACTR10, DCLK2, UBE3A, DCTN6, PRUNE1, COMMD10, SLC30A9, HRAS, DECR1, CYB5A, G3BP1, IARS2, PEPD, NDRG2, SEPTIN6, CALU, CASTOR2, SEPTIN5, MPST, TLN1, RBP3, NUDT16, SPP1, RUFY3, DCTN3, MRPS17, NID1, LPGAT1, FABP7, MATR3, ZMPSTE24, CHMP1A, ADSS2, PTGES2, ELOB, PCBD1, SLC25A10, GSS, NELFA, UBE2K, SNX18, KRAS, ATG3, NPM1, LGALS3BP, COPZ1, FAM20B, TAF15, RAB8A, NCAN, A2M, TSG101, VIRMA, RAB23, OGN, IGSF8, ADAR, SLC14A1, TMED9, AEBP1, KNG1, CDH2, ALG1, VMA21, ARL6IP5, FYN, H1-0, C1QB, PLEC, UQCRC2, SUN1, GOLGA4, SPAG9, LAMC1, CCDC91, PAICS, PCYOX1, NHLRC2, HNRNPAB, RPL18A, PPP5C, ACAD9, L2HGDH, MLEC, HSPB1, NT5C, QDPR, IDH1, ITIH4, SLC6A4, APOL2, HDGF, BCAN, JCHAIN, ITFG1, LAMB2, EFEMP1, SLC25A11, COL1A2, ATP1A3, FABP3, BBOX1, MTX2, SFXN1, PSMC4, REPS1, BASP1, PCLO, GNB5, HNRNPUL1, SF3B4, DNAJC13, GORASP2, TUBB4A, AGO2, NDUFS3, ALAD, MINDY2, NDUFA5, PITPNB, RAP1A, EIF5, SBDS, UBR4, DCLK1, IDH2, CUL2, FLNB, KBTBD11, CRELD2, BTF3, CAVIN1, ROCK2, FGF2, PFDN4, RAB11A, LLGL2, PARVA, NAP1L1, LZIC, POLR2E, EIF4A1, CZIB, RAB4B, CRX, ATP6V1G1, KPNA3, FCGBP, PADI2, ASS1, CLIP2, HK1, LACTB2, SEL1L, SF3A3, PARP1, HRG, ITGA7, ANP32B, PSAT1, SPARCL1, SERPINA1, MFN2, NEFM, RPS4X, SURF4, TXNDC5, KIFBP, SLC4A2, GATD3, RNASET2, POLR2B, MPC2, NDUFB9, SLC25A4, APOC3, SHMT2, ITGB1BP2, NONO, CLN3, PSIP1, AP2M1, ANXA1, HMGB1, PELO, ALDH9A1, SV2A, YARS1, TPPP3, PLSCR4, RFK, PACSIN1, MYL6, EPN1, USP14, ALDH1L1, ATP6V0A1, DPYSL5, COMMD4, FMN2, LRPPRC, SLC27A6, UQCRC1, HCLS1, EIF3C, EIF3H, FSD1L, ELMOD1, SCAMP3, TSN, IMPA1, LGALS3, THRAP3, USP24, SUPT16H, SLC25A12, JAK1, DARS2, TOMM20, LSM7, SEPTIN8, CAND1, BID, KYAT1, ANP32A, G3BP2, IPO5, AGRN, BSG, RPL14, SEC23A, CHCHD6, C8orf82, UBLCP1, PGM2L1, C9, TUBA8, COPB1, TPR, NUP133, HDDC3, ACYP2, MSN, SNCA, CAPG, CRMP1, HEXB, HDGFL3, SMC1A, MPI, PDS5B, KPNB1, PSMA7, SLC25A24, RUVBL2, MRM3, RPS8, GON7, SRM, BAG1, ARPC3, PLP1, HDLBP, RPL3, NUP107, AGL, SNX2, SERPIND1, CADM2, TST, ACAA2, F2, TJP1, APMAP, PEBP1, NDEL1, YKT6, NADK2, CDIPT, IMPDH1, MYADM, PGM1, DHRS7, ACP1, CCDC127, LAMA4, COMMD9, ALCAM, PRMT1, NDUFB7, DDX5, STIM1, AP2S1, ACTL6A, PGPEP1, MFGE8, RARS1, NAE1, RAB39B, AHNAK, OARD1, VARS1, RAB3GAP2, DDOST, SNRPE, NIPSNAP3A, CHMP6, BCKDHA, SERPINH1, MIA3, SRP68, PPM1G, HDAC6, NME1-NME2, CPT1A, EXOC8, HKDC1, POLR2A, DAG1, GAPDH, HNRNPM, PRPF8, NMRAL1, COPA, HSPA13, XPNPEP1, ILK, ERH, FIS1, PEF1, RER1, NUTF2, CSDE1, OSBP, CADM4, PI4K2A, ATXN10, TARS1, PTP4A3, VPS33A, ARPC4, HBS1L, ACSL6, HUWE1, FUCA1, CORO7, RDH14, ALDH4A1, HSD17B12, GCN1, EMC2, ALYREF, SRPRB, NUCLEOLIN, MT-ATP8, FBXO6, VAMP4, GDA, ECI1, FLNC, SLC25A3, STX12, PPP1R7, KIF1A, COL18A1, GABARAP, EPRS1, DYNC1H1, WBP2, RWDD1, PIK3R1, MT-ND1, NUP98, PPP2R5C, GNGT2, SV2B, KIF5B, GRHPR, PRELP, NACA, PCSK1N, COL15A1, ANKH, MYO7A, SF3A1, LAMA2, MYLK, UBA2, NTM, KPNA6, PSMB6, ST13, RHOG, RHOT2, TAGLN, TBCA, PRR14L, CD44, ORM1, DNAJA3, GPM6A, SRI, TPP2, CSTB, ACLY, SEC22B, ATP6V1C1, EMC1, CASK, XRN2, ABCE1, TRIM36, GSPT1, CBR1, RAB11B, DPP6, COPS7A, NBAS, SYNJ1, CAPS, CUL3, SNRNP70, MIF, UBE2N, OPTN, FGA, RPL34, CSRP1, CAMLG, TXNDC17, PSMD1, DLG1, TOR1AIP1, LRP1, COX5A, APOA1, CCAR1, SNCG, RTN3, TMEM38B, C3, NUP155, RPN1, PMPCB, TERF2IP, MAPK3, ECHDC1, OXCT1, FHIT, PLCD3, ANXA11, PPP6R3, DDAH1, RANBP6, UBE2L3, HSPA4, SLC25A5, LUM, HSPA1A, RPL12, TRA2B, NAMPT, CORO2B, NT5DC1, FN3KRP, NNT, DUSP3, RPL13A, H2AC20, WDR48, BAG3, CSNK1G2, SRP9, SLC38A3, FAF1, MYEF2, PTGDS, EPDR1, UCHL3, AK3, CHMP3, PARK7, PSMD11, DNAJC8, NCKAP1, COL6A1, SEPTIN7, CPD, MAT2B, MAOB, ADD2, CDS2, PSMA1, POFUT1, ABRACL, NUP205, CARHSP1, VCP, ALDH1A2, APPL2, HAGH, ATAD3A, SPTBN2, AP3M2, CKAP4, SELENBP1, CAD, PFKP, PSMB2, MT-CYB, EIF5A, VAT1, APP, TLN2, PSMD10, ALDH3A2, DMXL2, HBD, SLC25A6, AOC3, CFI, TBC1D17, NFYB, LRRC38, THNSL1, AFM, MAP2K2, PTPMT1, SGTA, RBP1, IDH3G, RAP2A, CNP, DBN1, S100A13, SUGP2, FTL, IARS1, PPP2R2A, GMDS, PTGS1, EIF4G1, PNP, PLA2G15, ADRM1, GIT2, PYGB, PTBP1, RBM4, LASP1, CA1, APRT, GBA1, COPG1, SERPINF1, SLC27A1, ATP6V1E1, ATP1A1, WASL, SYNPO2, SEC24C, CACYBP, CRYM, EIF4G2, ACADL, RPL26L1, IDE, LRBA, TF, ASPH, PTP4A2, DLST, COMMD2, TRIM2, CKAP5, TARS3, TMEM201, EIF3D, KICS2, A1BG, HSPD1, DYNLL2, MYH9, NCAM1, HSP90AB1, HP1BP3, ESYT1, FLNA, NCALD, LYPLA1, NID2, HSDL1, HACD3, CELF1, UBQLN2, CNTN1, APEX1, ESD, PSMD3, VPS26B, MT-CO2, TRAP1, CD81, DLG4, POGLUT1, PPP1R21, TPT1, SPTAN1, CD82, CPVL, IST1, GRK1, SETD7, NUP85, UBA6, FAF2, PREP, TMX3, DAP3, GSN, VCAN, LMAN1, CUL5, MBOAT7, WDR1, MFF, NDUFS4, VPS4B, TMED7, CNOT7, SCG3, BGN, DHX29, RPL6, HNRNPK, ERLIN1, NEFL, MYO6, DCTN2, CALM1, TFG, ITM2B, USP9X, NUDT5, SART3, RPS24, PHB1, NUDT16L1, DBI, RCN2, TAGLN2, TACO1, ATP5PF, KCNB1, ARHGEF7, TNPO1, LYRM4, KTN1, PSME1, ERP44, RAB28, MSH3, SSR1, GSTK1, ZC3H15, COPS3, AQP1, RBMXL1, GPR37L1, HPX, HSPG2, PTCD1, PSAP, PRKAG1, ST6GALNAC5, SERPINA3, CPA3, PSD3, LXN, MARCKS, SEPTIN4, TMEM43, ATP5F1A, WASF2, BZW1, FASN, CA2, SLIRP, ZC3HAV1, CHMP4B, S100A11, NUMA1, PSMB1, LAMB1, TXNRD1, JUP, MYL12B, TPD52L2, SNW1, PRDX5, FBLN5, DNAJC11, HMGA1, AIDA, ATP5PO, TJP2, AMBP, ERLIN2, SLC5A7, SRSF2, MTDH, ITIH2, SLK, HTRA2, PHKB, VDAC3, AP2A1, LAMP2, GPRIN1, RPL21, CYFIP2, CD74, SPCS2, DDC, ANO6, NXN, MADD, MBP, CD9, HIBADH, SDHB, DRG2, IMPDH2, SMAP2, PALLD, UBAC1, TECR, AKAP12, TALDO1, FKBP2, RRAGC, SOD2, TKT, INPP4A, S100A1, MT-ATP6
Column: JPI-70-e12713-s010.xlsx-All-Protein
Caption: by more than one approach are highlighted in the Venn diagram (Figure 3; Table **S4**)  Table S4  Click here for additional data file

Genes (175): TRAPPC9, NUP58, ADD1, PEBP1, PPIA, HSD17B12, NUP155, MSN, FDX1, TAGLN, PRKCSH, STXBP3, PDLIM5, YWHAH, NDRG1, MYL6, AP3B1, LGALS1, TPM4, APOE, FECH, LSM5, ZFYVE19, TAOK3, GPS1, SEC61B, ANXA5, CLU, BROX, GSTA4, PHB1, MRPS22, CHD4, AP1G1, MAPK3, WDR47, ANXA1, CUL1, PRPF6, ATP2B2, CNTNAP2, ITGA7, CTH, APOA1, ARR3, SOD2, GET4, HSPA1A, ARMC8, HIP1R, RPL15, EIF3L, PLXNB2, ZW10, F10, CAPG, TERF2, PRKAA1, PGLS, CAND2, TXNDC5, LYN, PLA2G4A, RNH1, GSN, MARCHF5, PTPMT1, SNRPD1, HP, DDX39B, HBA1, SNX17, VTN, EPM2A, MARCKS, JAK1, CAVIN1, ETFB, PFN1, UCHL1, MYO7A, QDPR, EDC4, SYNJ2BP, DHX9, SHFL, TPI1, SORL1, TMX3, NQO1, ACOT8, ZNF207, TXN, COTL1, LGALS3, VPS11, ORM1, MRPL41, UNC45A, GSTM1, YWHAZ, ABHD16A, ATP6V1H, LMF2, ADH5, DST, MRGBP, MGST3, FLAD1, PARK7, SNW1, HSPA2, XPO4, VPS18, MAP3K5, AGT, CAVIN3, NCKIPSD, COG8, ENO1, GPX1, EDF1, ECHS1, APOD, PRDX3, CSRP1, COG4, RIDA, ZC3H15, STK11IP, TOP1, HBS1L, NFYB, AKR7A2, SIL1, SORD, FGA, GNAI3, CPLX1, HUWE1, PDCD6, CHMP7, FGF2, FGG, RAB5C, CUL4A, SLC25A6, SNX6, TJP1, CALU, NHERF1, PRDX4, PDCL, AP2S1, SRI, FHL1, PGM1, BANF1, DMD, THOP1, ALDOC, LARS1, MBP, SLC16A3, HRAS, SRR, SEC24C, MDH2, BUD31, TAPBP, MAPKAP1, SERPINA1, VIM, TUBB2B, STIP1
Column: JPI-70-e12713-s007.xlsx-Autism-vs-Controls-Protein
Caption: even observed in individuals with autism—and 78 were more abundant in autism individuals (Table **S5**)  Table S5  Click here for additional data file

Paper: PMC8047921
